Paper: PMC9959917
Gene lists read by software from the paper's tables and supplementary files (Rummagene). Names were converted to human gene symbols, whatever the organism studied; row order is not kept.

Column: pharmaceutics-15-00600.nxml--Target
Caption: has shown recent clinical success, with 12 therapeutics approved by the FDA since 2000 (**Table 1**)  FDA-approved ADCsCD33CD30HER2CD22CD79bNectin-4TROP2BMCACD19Tissue FactorFolate receptor alpha
Genes (6): TACSTD2, TNFRSF8, ERBB2, CD22, CD19, CD33
